Paper: PMC7936909
Source: Rummagene, which extracts columns of genes from supplementary tables. Genes are given as human symbols even where the study used another organism, and not in the table's order.

Column: NP2021-8874296.nxml--Node
Caption: components and 39 key targets from 376 targets were obtained, which was shown in **Table 2**  Key nodes of component-target networkQuercetinAlanineKaempferolEmodinGuanidineXanthininXanthineBaicaleinPaeonolBeta-sitosterolGuanosine8-Isopentenyl-kaempferolAloe-emodinStigmasterolCholesterolEllagicacidAspartic acidMarmesin4-Guanidino-1-butanolEUPATINBenzoylpaeoniflorinAlbiflorin_qtGinsenoside rb1Ginsenoside rh21-O-beta-d-glucopyranosyl-8-o-benzoylpaeonisuffrone_qtEvofolin BNotoginsenoside r1Ginsenoside f2MutatochromeProcyanidin B-5,3′-O-gallateAlbiflorinStachyosePalmidin A8-DebenzoylpaeonidaninPaeoniflorinPTGS2PTGS1ESR1MAPTPRKACAARPTAFRPGRSLC6A2SLC6A3ADRB2BAXESR2F10PRKCARXRATOP2ACDK2F7TNFF2IL1BNOS2PRKCDVEGFAAKR1B1JUNMMP9NOS3NR3C2STAT1ADORA1ADRA2ACYP1A1GSTP1HIF1APPARDTGFB1VDR
Genes (39): ADORA1, ADRA2A, ADRB2, AKR1B1, AR, BAX, CDK2, CYP1A1, ESR1, ESR2, F10, F2, F7, GSTP1, HIF1A, IL1B, JUN, MAPT, MMP9, NOS2, NOS3, NR3C2, PGR, PPARD, PRKACA, PRKCA, PRKCD, PTAFR, PTGS1, PTGS2, RXRA, SLC6A2, SLC6A3, STAT1, TGFB1, TNF, TOP2A, VDR, VEGFA
